Paper: PMC6557840 (part 3 of 7)
Gene lists read by software from the paper's tables and supplementary files (Rummagene). Names were converted to human gene symbols, whatever the organism studied; row order is not kept.

Column: 41598_2019_44924_MOESM2_ESM.xlsx-Not_Protected_I3_D09-ENSEMBL_ID
Caption: baseline gene expression values were unavailable and were imputed in a gender-specific manner (Fig. S**1**)  Supplementary Dataset 1
Genes (1621): LMAN2, TIMELESS, GARRE1, C1orf56, RNF6, LMBRD2, SCARF1, IFIT1, XPO6, ACOT9, KMT2B, APOL3, MIB1, LRRC28, NBPF9, LRRFIP1, COPS8, PDLIM7, CYCS, ZC2HC1A, TPD52, SMIM15, MZT1, KMT2C, SERTAD2, PSMD1, CA1, COMMD3, LANCL3, MAP4K3, IER3IP1, C9orf78, KIAA0825, TMOD2, FAM168B, MARCHF1, POM121, BIRC3, RSAD2, TNFRSF1A, DDX50, TBC1D31, SHOC1, TFRC, EEPD1, TDG, SAR1A, MSR1, APBB1, CDK9, MPZL1, CA5B, WDR27, H2AC17, JARID2, CIP2A, IDS, NRCAM, XYLT1, SDHD, COPS4, LTA4H, CPA3, PSTPIP2, DGKZ, LAMTOR1, CDK14, PCNX2, SZT2, ATG16L2, SIDT1, PCDH12, ACSM3, PDE4D, ADORA3, CTSL, ESD, CLEC1B, CCNC, ATP5PB, LOC124904411, SETBP1, ANXA11, ZFP36L2, CCDC43, SLC35A5, FUCA2, MZF1, CCR7, MS4A7, PTCH1, IL24, SYCP2L, TMC8, SRI, GPR107, NCAPG, GIMAP7, CHD4, ZC3H18, BTBD3, ADGRE1, PHF2, PGGT1B, CREBBP, DTX3L, PPM1F, HLA-DMA, HAL, USP3, TTI2, SLC2A14, RALGPS1, ACO1, MFSD8, CAD, ANGEL1, GSKIP, ARHGEF3, ARHGAP27, EDEM2, MRPL51, SRPRA, BCL2L13, ZFAT, SMPDL3A, MAST3, PKNOX1, ABHD10, DTNB, EHD3, MYL6, FOXJ2, ATP6V1D, ALPL, RPS6KA5, CASS4, ACER3, TMEM205, MPRIP, ARID1A, SETMAR, DHX58, GTF3C3, SEC14L1, YWHAQ, DUSP5, WDFY3, DEF8, GBP3, CLEC17A, UNC50, MPDU1, CAPNS2, KAT6A, ASPH, NPC2, CLC, CXCR6, TMSB10, FAM135A, WLS, ACOX1, AMIGO1, ARAP3, RNF114, WARS1, NDUFA13, GLB1, FAM53C, ITPKB, NPIPB13, CXCR1, HDAC7, XK, PNP, ZNF275, GRAMD2B, SCPEP1, H1-4, ENTPD1, SIAH1, TMEM254, UGP2, KBTBD11, CASP1, DNHD1, MIDN, FBXL20, TYMP, ATP6V0E2, ACSL3, AMZ2, ASB1, EIF3I, NPIPB5, HACD4, RNF181, NEB, CRY2, TMCO1, WWC3, PLEKHM3, MED16, MIDEAS, EPSTI1, POLM, RAB5B, HLA-G, FERRY3, UCK2, ACTN1, HYOU1, INTS1, USB1, TET2, ATPAF1, NPIPB4, ATP5F1C, EPS15L1, RANBP6, ARHGAP1, FCHO1, STOM, THBD, SRBD1, VRK2, ZNF440, OASL, SELENOK, WNK1, STMN3, DGAT2, IER5, FRRS1, TM9SF3, ZHX1, ITPRIPL1, OGFOD3, HERC5, PPP2R5A, RNF14, LOC124903372, UGGT2, PI4KA, DIDO1, GPR157, TIGAR, CELF2, MBOAT7, CREG1, RC3H1, THEM4, PGS1, IGFBP7, GRAMD1C, RAB44, MPHOSPH8, APOBR, ZNF277, TRAFD1, FRMD3, EAF1, ACP5, ETHE1, ACSF2, PCNA, TIGD3, GTF2I, UBE2E3, CERKL, DDX60L, LRRC8D, TBC1D10A, RASSF5, ISG20, SLC19A1, HPS3, CAPZB, H2BC6, SBNO2, TRIM21, SHOC2, SSNA1, MVB12B, TOMM20, CRLS1, SH3BP2, SNX3, STAT2, CAMK1, HK3, CCNG1, TLE3, C3orf62, UQCRC1, DEK, DIAPH1, DMXL2, DIPK2A, CDK5R1, ZDHHC2, PLSCR1, ZW10, EID2, ACAT1, MCTP1, PRR5L, ITPR1, RIPK2, C3orf52, NCLN, IL12RB1, ZNF609, KMT2D, TXLNG, MFSD1, RAB8B, SAT1, AMFR, HDX, FUCA1, PPIL3, DNAJB9, CTSZ, PIK3CD, AFF3, IFI35, PRPF19, HRH4, CNTNAP3C, BTBD2, ZNF493, XAF1, CLDN20, CRTC3, CEP68, ARL3, SORL1, ZNF862, STARD9, ATF6B, SCRIB, WDR83OS, MEF2D, SDHB, CPSF3, ZNF395, AKAP5, KRTCAP2, GIGYF1, GNPAT, ACSS3, CTSO, LIX1, FCGR1A, CXCR2, LACTB, LOXL3, GFM2, UBA3, RTL5, NLRP12, SLC35E2B, AKAP6, UBR4, MSL1, TMEM170B, CLEC12A, OBSCN, ME2, TCF7, UFC1, HMGB2, RIOK3, TCTN1, CD68, SPTLC1, DDX52, FAABTP, PLK3, ZNF169, SULF2, CD1D, RAB10, ANXA5, PPP1R13B, GOLGA5, NDE1, VPS50, PLXNA3, TMCC1, BTN3A1, BST2, DENND5B, DERL1, DNAJC1, BBOF1, OAS1, ABCB4, AIM2, TMED5, SNAP23, RHBDD1, LMTK1, IL15, FSD1L, TTC9, TPT1, FOXO3, APOL1, SLC30A1, TRIM38, IGBP1, NUSAP1, NLRP1, HIVEP2, TRAPPC12, SAMSN1, GABARAP, SF1, PLEKHM1, PCTP, ETV7, MYO9B, DDOST, EP300, CES1, CAMK2G, SETD3, ZNF516, SLC71A2, IRGQ, MPI, SLC25A46, ARL6IP6, ZFAND6, ALG10B, TSNAX, CSAD, CNTLN, ZNF337, CLIP4, LIPA, VAMP1, P4HTM, SMG7, POU2F1, ATP5F1A, SLC27A3, SKIC3, ABHD16A, JTB, CBX7, ZHX2, BATF, TSN, GNS, MCC, RAB39A, MGAM, SLFN12, ZNF185, HGF, USP49, EZH1, CMTR1, RAP2A, CCDC170, NHSL2, H2BC10, TUBA1B, BANK1, SRRM2, MARCO, PDZD2, GRAMD4, ALS2CL, TPRKB, FCRL5, ZBTB14, WDR36, TPM1, DBR1, HAUS6, EDEM1, PSMB10, ZC3H12D, HDGF, CCRL2, BLK, AHNAK, ID3, CLSPN, LRRC40, MMP25, IL5RA, TXNDC5, CNTNAP3, C3orf38, EML2, BOLA1, PRRG4, HDAC5, ARL8B, ABT1, CCT7, STRADB, SVIL, HEMK1, HERC2, MGRN1, ATP2A3, DNAJC16, TNFSF14, CTSC, TMEM63A, ZBTB20, ANKRD52, NCOA1, SNTB1, CBX3, LY9, C2orf68, DENND1C, IPO7, TREML2, HLA-DPB1, DNTTIP1, UBA6, EXOC6, TAP1, KIF27, TANC2, ANKRD11, PSMD14, C1orf216, APOL2, MOB1A, HIVEP1, HAVCR2, MRPS18A, CLEC12B, EML5, THAP6, NT5C3A, WDHD1, GBP4, TFEC, APBA2, MMP24OS, PTPRE, LIPN, FAM120B, PDIA6, STARD7, ZNF550, RTP4, DENND5A, PRKDC, VCPIP1, STRN4, IFITM1, SEMA4D, EIF4A1, FUT4, MYO1D, MSH6, PAK2, UBASH3A, WDR19, SNX14, ALDH1A1, IL16, IFI6, NFAM1, ASCC3, LAP3, SLC25A29, DHRS9, ADO, H2AC8, NISCH, CCT8, PSMC3, HLA-DPA1, ARAP2, BAG4, CD5, P2RY13, GALM, ADGRG3, SUPT3H, PGGHG, FDPS, FEN1, ABCA2, AFDN, PHF14, DIP2A, PPAT, HRH2, VTI1B, CREB5, BCKDHA, WDTC1, ADAMTSL4, MYO6, CLTA, AGA, TRAPPC4, NRAS, RHOU, BBIP1, F11R, TRAPPC3, APOL6, PRRC2C, CENPF, FASTKD3, FAM168A, DNAJA2, TAFA2, LOC102724594, SMG1, RACGAP1, PIK3R5, RBMS2, TIGD1, NAT1, DENND1B, SERPINB8, PLB1, ZNF644, ARHGAP9, FRAT1, NUMB, MRPL47, F2RL2, TMEM184B, FBXO28, PLCE1, GIMAP2, BRIP1, XPNPEP3, CUL1, NOTCH1, MTMR6, ANKRD12, CBL, PECAM1, DPYSL2, PLEKHG1, LYN, ZNF831, GTPBP4, CD274, ZNF852, CFAP20, ZNF24, CD300E, SCFD1, RARS1, RCAN3, RAPGEF1, P4HA1, FNIP1, PLEKHG6, P3H1, TNRC18, JAK2, FBRS, TMEM45B, EPB41L3, HNRNPF, SLC7A7, TBL1X, CD22, ANXA2, PDPR, GSK3B, FAM217B, TP53INP2, TBC1D14, BCL7B, GRK6, WSB2, CYTH4, TRIM52, TEC, HPGD, ZMIZ2, BCL2L11, RSAD1, CSGALNACT1, GLS, ZXDC, GLT1D1, QTGAL, TMX1, GDF11, CYSLTR1, BET1L, PSMC2, ADD2, FBXW5, ST3GAL4, UBA2, ZNF646, TLR7, HSD17B4, CMKLR1, FOXO1, SIN3A, SLC6A6, IFIT5, SLC9A7, CR2, ASPHD2, NIBAN3, LUZP1, CCPG1, IL21R, KDM5C, SKIC8, GRAMD1A, FCN1, NOL6, VCF1, FCRL2, CPNE8, C2CD2, THUMPD1, WDFY4, IFI44, KLHL21, GAB2, ETNK1, DESI2, ARL17A, CD86, DENND3, INTS10, RPS27A, TPM4, NBEAL2, CARMIL2, CCNB1, IK, LFNG, TENT5A, NQO2, CYBB, FAM193A, XRN1, MFAP1, RASSF2, NFYB, GZMB, TUBGCP6, NASP, OTUD7A, PDCL, SIPA1, ERC1, TIFA, IL1R1, AMPD2, LMO2, PTPRK, ITPK1, DOK3, ITGB1, VAMP3, GNG7, GHRL, HMGCS1, NMI, PGAP1, RAPGEF2, CLSTN1, SP140, ETFDH, TSPAN5, DAPP1, MS4A4A, TRIM69, CSRP1, COL19A1, DENND4B, CSNK1A1L, FAM20A, BTG2, SMC2, ASNSD1, MLKL, NUAK2, ITGAV, RBBP8, USP18, RREB1, DNA2, SPG7, GEMIN4, B4GALT1, BEX3, ATAD2, SMYD2, FGGY, XRRA1, RPS9, IQSEC1, FOSL2, TG, TAF4, SIK3, NDRG1, CASP3, SWT1, PROK2, TMEM167A, ZNF304, ULK1, NIBAN1, GIMAP4, PPP1R10, TCP1, SETD1B, AAMP, CMPK2, ZNF669, KDM6B, ABCG2, AP5M1, CGGBP1, BACH2, AMDHD2, MCUR1, USP10, TENM1, CCDC146, UQCR11, SLC25A12, RNF44, MBD2, SCLY, OSTC, HMBOX1, GGTA1, CAMK1D, STRBP, INF2, VSTM1, SFI1, JAK3, TMEM272, GRSF1, BCL11A, NDUFV1, PFDN5, RGL2, SLC25A45, FH, NMD3, GATAD2B, MYH9, TSC22D4, TBC1D8, RAB28, RECQL, GABBR1, ZMYND11, MDN1, TRRAP, CAND1, DGKA, MBOAT1, TMEM259, MOB3A, SLC43A2, FTO, UNC13D, TPMT, NUDT21, MED25, STEAP4, IL2RA, AZIN1, COPZ1, CARNMT1, JUN, STIMATE, ADAM28, CEACAM3, CASK, PRPF8, DOP1B, SYT11, MAP2K3, MCMBP, EBP, IRS2, PDK1, BLVRA, NCAPG2, FAM32A, ATP6V1G1, SDHA, RAP1GAP2, PLA2G6, NDUFA12, ZNF148, TFEB, RSL24D1, CENPU, CCDC82, LAPTM5, CASP10, FBXL13, FER, CABIN1, DYNLL1, KIF5B, BMPR2, FCGBP, PSMA6, BRPF3, LRR1, NDUFA8, MR1, MYOF, HPS5, CDC40, REEP3, SAMD9L, TARS1, FIG4, PKD1, ANKRD22, MCM6, SNRNP70, PAPOLG, NPIPA1, HSPA8, FLVCR2, SOWAHD, NEU1, AGFG2, WASF2, MLLT6, ATP5MC3, SLC35A3, MSN, ERN1, DCAF11, OXR1, DDX47, ARID3B, SKA2, ITGAX, NPIPB12, UBE2Z, IMPDH1, SLC25A24, FAM153A, APPL2, DDX21, CASC3, KNTC1, TAMM41, TIMM17A, PHF12, ATG2A, BTK, NDUFS2, ZNF689, NDUFA5, BLOC1S1, TNFSF10, PRR14L, NBPF15, NUDT4, FCRL1, TECPR2, LILRB3, RIGI, C5orf24, PRDX1, PRDX5, ABCC1, ZNF367, DDX60, MIS18BP1, SLC35E3, LPAR6, PLCG2, EMC3, KIF18A, HECTD1, ZNF107, SNX5, SLC44A2, SPPL2A, PGM5, SPCS2, TACC3, RBM28, IGF2R, RASGRP4, POU2AF1, PTGDR2, OAS3, ITGB8, TAB2, AVIL, USP1, SETD5, TREM1, RGS19, UFL1, CFAP44, SPECC1, CBX5, ANKHD1-EIF4EBP3, TK2, WSB1, TRIM8, CALHM6, ORAI3, FICD, ARHGAP18, PARP10, GBP5, ADIPOR1, MAP1LC3B, FBXW7, HADHB, SELENOT, HLX, CLEC4A, PRRC2A, NEDD1, SLC7A11, IRAG1, MARF1, DTX4, GALNT3, RFX3, ASPM, UAP1, OSBPL10, MGAT5, ACSL4, KDM2A, E2F1, DDX19A, PYCARD, SREBF1, APBB1IP, IFITM2, TMEM101, EEIG1, GALC, KLHL3, ZNF746, CHEK1, SCOC, SF3A1, LZIC, DCLRE1A, USP35, RARA, GLUD1, SYNGAP1, TMEM109, P2RY14, HOMER2, TMEM183A, CASP7, ORAI2, TBK1, KIF23, SAAL1, CXXC5, TMPO, PGLS, AKT2, RASSF3, LYZ, PPM1B, CHMP5, USO1, PACS1, TDP2, CHI3L1, MTCH2, H3C8, C9orf72, C16orf54, KIF15, DENND11, AIMP1, NUP37, SERINC5, PAX5, MAN2B1, IFIT3, PNRC2, RNF8, UBE2L6, LDLRAP1, CTSS, ARHGAP26, ZYX, C6orf120, CLN6, GYPB, LSM1, SMARCD3, SSH2, COXFA4, CD2AP, PTOV1, GTF2IRD2, EEIG2, GAPT, RPS6KC1, AGO1, DCHS1, TCL1A, IKZF5, C11orf21, UQCRQ, KNL1, DUSP16, CUX1, SPI1, HACD3, TIPRL, COQ7, ADGRE3, LENG8, CBFA2T3, ICAM2, IP6K1, SCP2, RAP2C, TOR1B, SIRPA, PHF5A, MAP3K12, AKR1C3, FCMR, AP1S2, RBM18, PATL2, TMX3, PRKAG1, ABTB1, TMEM167B, STAT5B, ZMYM3, RAB2B, IFIT2, SNW1, DPCD, POLH, RELB, RNF146, MMADHC, NDUFS8, ANXA4, KLHDC4, TMED1, LGALS3, TMEM9B, ZBTB33, FGL2, PPA1, STX3, IL11RA, LITAF, WIPF1, FBXO7, ANGPT1, RPF1, MTMR11, ITGB1BP1, BLCAP, ARSG, UNG, PHF10, GDI2, MAPKBP1, SCARB2, CTSH, FAR1, PKD2, SLC20A1, BABAM1, FUOM, KIF11, UBB, EMC2, TVP23B, SYT2, TOP2A, PSME1, APH1A, FAHD1, RPL9, IFI44L, GLRX5, SUSD6, TNFSF13, RSRC2, CTNNAL1, EIF3G, MARS1, CBR1, CEACAM1, DEGS1, CEBPZ, COA3, PLAUR, MCM2, STAT1, ZNF549, LPCAT1, MROH1, NLRP6, SSBP1, PIK3C2B, PSME2, MECP2, C5AR1, PLEKHG3, INKA2, KIAA0319, SMAP2, GBP2, SLC25A5, ATP1B3, MDH1, SMARCA2, AKNA, SEPTIN2, ANPEP, TNRC6B, THAP1, ZNF615, UROD, KIAA0232, KDM5B, C5orf15, UBR1, RABGGTB, WDR41, RTRAF, PANK3, VIPR1, NDUFB5, CYP1B1, XPO1, MXI1, ADAM19, NDUFC2, SLC16A6, DBP, CLEC4D, CCNL1, TRAPPC9, MAP3K14, ALG5, SESTD1, TAF10, FMNL1, ULK2, TARS2, GSE1, CD19, RNF19B, SLC12A9, RPUSD3, SGPP1, FANCL, SNX12, UNC93B1, VDAC3, RAB7A, HM13, PI4K2B, CREBL2, HERC6, RYBP, KYNU, PTPN22, ST3GAL5, BCL6, KBTBD4, CCDC85C, POLR2A, TOMM22, IDH2, BCR, MMS22L, TRAF1, SLC12A6, FAS, ARL5B, RRM1, TNFAIP6, VHL, PSMB8, IFIH1, PCGF5, STIL, C2, PARP9, SPTAN1, RAB20, FIBP, UBE2E1, RHOT1, SUMO2, MAPK14, DHCR24, COPB2, DOCK5, ISG15, TMEM50B, PIK3R3, CORO1A, RPN2, METAP2, PANK2, ACSL5, RAB11FIP1, SLC4A8, CMIP, NMT1, ARF6, KCNE3, RUBCNL, M6PR, PARP15, TMA7B, CD36, MBP, LOC400499, GTF2E2, MED12, AP1AR, KCTD18, PTPRO, TWF1, DNAJB14, TMEM219, SPEN, USP33, PAPSS1, SCML4, PIWIL4, MRPL28, ARHGEF40, DHRS13, RNF167, ZNF622, MCM3, GMDS, WDFY1, NCKAP1L, AFG3L2, UBE4B, MAP3K8, TBC1D32, MAPK8IP3, KY, RAC1, SLC66A3, FANCA, LTBP3, MYO1F, GREB1L, TAP2, GPR65, BLOC1S5, EPHB1, TJAP1, KICS2, RNF38, CD69, CARD6, URB1, CX3CR1, MRPL3, PPP1R12B, TTC28, NDUFA9, DHX34, HECW2, SF3B2, TRIM22, VPS13D, POM121C, FASTK, DNAH17, ZNF318, EIF3M, CCT5, ATP2B4, UBE2Q1, PHC2, ITGA4, PPL, MNT, PNPT1, GLRX, VIPAS39, ANP32E, PPIG, ELMOD2, DERA, IKBKB, TRAPPC6B, NOPCHAP1, BORCS7, IL1R2, MILR1, CEPT1, SKI, HNMT, HMGN2, SCN3A, ZUP1, OAS2, MTHFD2, TMEM273, LY86, C1QBP, TRMU, TOMM7, VMA22, GLI1, POLR2M, BAIAP3, SIPA1L3, LCORL, BBS1, PPP1R18, CARD16, HLA-DMB, COBLL1, CRYBG3, PLA2G7, CEBPD, MED15, PSMB4, RAB30, DIS3, KIF14, LDHA, CYB5R1, MCM4, SYTL3, ABR, PPCS, GART, PDP2, TTLL4, PVR, GGA3, MAP3K3, INTS3, RERE, IRF4, RIPOR2, BTBD1, EPS15, CYBC1, BCAT1, HLA-DRA, AXIN2, PRDX3, RPL12, UBXN7, DNASE2, TMED7, SEC61A2, KCNQ5, TFDP2, PGD, TRABD2A, CACNB4, RCHY1, DPYD, ARHGAP30, CD48, AGER, RIPK1, CA4, KMT2A, DCAF13, PPM1M, STX11, LNPK, NDUFV2, TXNRD1, HEXIM2, RANBP1, APH1B, SUSD1, COMMD9, ACCS, FBXO6, GOLGA8B, RNF24, TAF11, ZBTB48, TCF4, GZMA, SMCO4, IDI1, CALCOCO2, ASXL1, BRCA2, CDK5, ERP27, BTBD10, SQOR, ZBTB18, GCSAM, ZNF41, PARK7, PHPT1, ARHGEF1, FANCI, CDIP1, MKRN1, DAD1, CLP1, PITPNA, GNB4, MX1, ITGA5, PLA2G4A, PEX16, TAPBP, QSOX2, ZZEF1, NOAZFP, PRELID1, TMT1A, SLAMF7, NATD1, FYTTD1, NIPSNAP3A, MRPS35, DPEP2, PPCDC, DIABLO, AGO2, AKR1A1, IDO1, CTC1, GCH1, SLFN11, EIF2AK2, SMU1, NBN, ATP5PO, TIMM8B, PARP14, GOLIM4, COX7A2L, HNRNPLL, SCAP, RELA, CSF3R, MACROH2A1, FOXP1, SNRPG, TNRC6C, MLLT11, NDEL1, SEL1L3, RSU1, PIK3AP1, POLQ, RAP1B, GSAP, FKBP5, CEBPG, GGCT, FBXO32, GBP1, DAZAP1, SENP3, AZI2, MAPKAP1, FGD4, CYSLTR2, NIPA1, ZMPSTE24, SLC35A2, PSMB9, IDH1, FGD3, IL10RA, SRCAP, NARS1, GPSM3, TESPA1, RBM14, NDUFAB1, C21orf91, SLC2A13, MEFV, CSNK1D, ZNF529, MAPK13

Column: 41598_2019_44924_MOESM2_ESM.xlsx-Not_Protected_I3_D09-GeneSymbol
Caption: baseline gene expression values were unavailable and were imputed in a gender-specific manner (Fig. S**1**)  Supplementary Dataset 1
Genes (1620): RCHY1, PAPSS1, TFRC, SORL1, UBE4B, GRSF1, CIP2A, NUSAP1, AKAP5, PSME2, MED12, AVIL, KLHL21, CBX3, AKNA, SEC61A2, FAABTP, SENP3, HECTD1, LOXL3, GRAMD1C, PHF2, ZNF169, IL21R, ZNF549, DTX3L, YWHAQ, LNPK, MBOAT1, FCMR, FBXO6, CAMK2G, TMT1A, PPP1R12B, ITGB8, NISCH, BBS1, LDHA, ZNF318, SMPDL3A, MAST3, ICAM2, M6PR, RNF19B, ANPEP, CFAP20, TNRC18, OSTC, AP5M1, ANXA11, CCNL1, SLFN12, PSMA6, SPI1, DNAJA2, DCLRE1A, NPIPB12, TK2, ATP2B4, TOMM22, P4HTM, DPCD, SLC6A6, EEIG1, MNT, TSN, USP10, CENPF, TPM1, WSB2, SDHB, POM121, DCAF13, ZC2HC1A, SELENOT, TIPRL, LYN, PLA2G4A, RELB, MZF1, CARNMT1, FAHD1, SYCP2L, ACSM3, BTG2, DERA, ITGB1, AIM2, ETHE1, RNF181, TOMM7, CX3CR1, TMEM259, ADD2, ARHGEF3, NIPA1, DENND1C, RAB8B, CBFA2T3, DENND3, EPHB1, LIPN, TRAF1, CTNNAL1, MROH1, FCRL2, TAP2, TACC3, PPP1R18, GZMA, LACTB, EEPD1, FCN1, CA5B, RASSF2, UAP1, NLRP6, PARK7, ASCC3, ZNF41, TUBGCP6, KCNE3, ARAP3, JUN, SUSD1, IER5, ATP5PO, MED25, GALNT3, LITAF, RNF8, PAK2, FBXW5, ITGAX, CARD16, CYSLTR2, HECW2, HDAC7, DEF8, ZHX1, MKRN1, SERTAD2, NDUFV1, ATP6V0E2, HADHB, GRAMD4, OGFOD3, CLEC4D, IL15, AAMP, CASP3, LTA4H, CBX5, BOLA1, AIMP1, PCTP, PSMB4, SZT2, PLA2G6, TMEM9B, CASP10, NOTCH1, CAMK1D, SLC16A6, HEMK1, ITPK1, TBC1D14, DENND4B, CCDC170, GIMAP2, GBP2, PATL2, RPUSD3, CARD6, BLK, ZXDC, PDP2, MACROH2A1, DENND11, ATPAF1, ARHGAP9, BTBD2, EIF3M, HOMER2, ZFAT, NDUFS8, CTSH, SLC25A45, DDX47, IL1R1, SRRM2, ZMYND11, NDUFA9, ARHGAP26, NCLN, RPL9, KIF27, NEU1, TREM1, AP1S2, EPSTI1, TNFRSF1A, KLHDC4, RSAD2, SLC25A5, KDM2A, NDUFC2, APOL3, ZNF493, FBXW7, IFI35, FAM168B, FAM135A, C1QBP, SCO2, DCAF11, DUSP5, CLIP4, PIWIL4, FBXO32, MRPL47, PAPOLG, OAS1, CRTC3, ACSS3, GSK3B, BST2, IFIT3, C5orf24, WDHD1, TNRC6C, KDM5C, DIS3, MAP3K8, CASC3, ZNF615, DHRS13, IGSF9B, RANBP1, JAK3, TCF4, SLAMF7, GHRL, NMI, SKIC8, COA3, TMEM63A, UNC50, ABCA2, PLA2G7, TWF1, INKA2, ITGAV, FYTTD1, UBE2L6, LOC102724594, IFIT5, DNAJC16, DTX4, DBP, MCM2, ZNF852, GALC, BCL2L13, CUL1, CEPT1, CD68, MCUR1, KCNQ5, KNL1, MRPL3, F11R, IFI44, TIFA, VPS13D, AMIGO1, THAP6, PRDX3, HEXIM2, KIF18A, RAB10, PSMC3, SMYD2, PPP1R10, UROD, PAX5, UGGT2, SEMA4D, CREBBP, RPS9, AMFR, SFI1, GFM2, IFITM2, HMBOX1, CAD, ANKRD12, HK3, C3orf38, LPCAT1, ZNF337, ZBTB33, PLSCR1, ATP6V1D, ADGRE3, PRRC2C, LAMTOR1, CTSO, BTBD10, CREBL2, CD22, TJAP1, MAPK8IP3, STARD7, MOB1A, PSMB8, GREB1L, ISG20, SOWAHD, WDR36, VDAC3, GBP5, NDUFAB1, ADGRE1, C21orf91, SUSD6, TAF11, ZNF609, IRF4, EIF2AK2, COBLL1, MPZL1, RIOK3, MCM3, EID2, PIK3C2B, ABHD16A, THAP1, CHMP5, LRRFIP1, FGL2, NDE1, TCL1A, MMS22L, SF3A1, PTPRE, NATD1, PRKAG1, ANKRD52, TEC, NPIPB4, NUDT21, MECP2, BABAM1, ATP1B3, PNPT1, CDK5R1, RUBCNL, GZMB, GARRE1, CD1D, IDI1, RGL2, PPIL3, TBC1D31, IQSEC1, BRIP1, TUBA1B, PGS1, EXOC6, IL5RA, RAB5B, CALCOCO2, GLI1, PIK3CD, RBM18, SYNGAP1, MIB1, AZI2, CUX1, FAM53C, PI4KA, KBTBD11, CTC1, WDFY4, NUAK2, CDIP1, SLC2A13, EHD3, SLC12A9, ANXA2, CRY2, FAM32A, WDR83OS, ZNF516, ANGEL1, TVP23B, SESTD1, STAT5B, NDUFB5, MMP25, ARL5B, CBX7, RTRAF, IRS2, HSPA8, HLA-G, PHF5A, ARHGAP27, ZC3H18, PSME1, APOBR, BRPF3, CREG1, ORAI2, SLC71A2, XPO1, TMEM167A, CNTLN, BAIAP3, ZNF689, PRRG4, CXCR6, CASK, CASP1, HMGCS1, IRGQ, NT5C3A, TRAPPC3, KICS2, LILRB3, FCGR2C, TPRKB, MAP4K3, TMX1, SLC44A2, ORAI3, EIF3I, SRI, TPD52, SIPA1L3, FER, GLRX, HRH2, PRPF19, PHPT1, SNX3, PIK3AP1, NDUFA12, GOLGA8B, CEBPD, ZMPSTE24, ADAM19, UBB, C6orf120, SLC25A24, KNTC1, ARL3, ZHX2, IRAG1, ZMYM3, IGF2R, GIMAP4, GALM, AXIN2, CD19, AMPD2, JARID2, CAPZB, GCH1, VAMP1, CCDC146, DAD1, LSM1, MYH9, HMGN2, IL2RA, LYZ, ANXA5, METAP2, DESI2, ZNF148, MAP1LC3B, INTS10, RAB39A, TBL1X, SMG1, PDCL, SMC2, CD36, SLC9A7, ETNK1, MCTP1, COXFA4, IL11RA, POLR2M, CENPU, MVB12B, ITPR1, FH, DIDO1, STARD9, DDX60, GPR157, EML2, KIF14, DNAJC1, SLC66A3, DIAPH1, RASSF3, CTSC, ST3GAL5, ARHGAP1, KAT6A, THUMPD1, BBIP1, CDK14, HERC2, BANK1, RAB2B, CAMK1, SIK3, BCL11A, ZFP36L2, TREML2, UQCRC1, COPB2, APPL2, ZYX, KMT2B, AKR1A1, ADO, LRRC28, ANKHD1-EIF4EBP3, CSAD, ALG10B, RCAN3, SLC43A2, NRAS, GRK6, MPHOSPH8, SCARF1, RAB11FIP1, EML5, STRADB, CDC40, FEN1, KMT2A, MOB3A, CMPK2, SLC27A3, BBOF1, CNTNAP3, RNF14, IGBP1, SAMD9L, RBMS2, FBXL13, ASNSD1, ACTN1, TIMM8B, PCNX2, ALS2CL, CMIP, GCSAM, SMG7, RSRC2, FCRL5, RYBP, LMO2, MPRIP, DDX21, MAPK14, GPR107, CR2, BEX3, MMP24OS, VHL, SNTB1, ATG16L2, CPSF3, RHOT1, TLR7, ACSL4, EDEM1, ANKRD11, COX7A2L, SYTL3, TDG, CLEC1B, ZNF529, CCT5, OSBPL10, MYL6, TMEM170B, ADIPOR1, MLLT6, HPS5, PLEKHG6, PLK3, RELA, LRR1, QTGAL, MPDU1, ISG15, FBRS, GRAMD2B, FAS, SQOR, PPCDC, ABR, APBA2, TXNRD1, ZFAND6, GSE1, NFYB, HM13, PGGHG, SIN3A, MIS18BP1, NDUFA5, HPGD, ANKRD22, WDR19, STRBP, FANCL, SLC12A6, DEGS1, DNAJB9, ASPM, MTCH2, SMARCD3, SERINC5, PTPRO, TMEM101, B4GALT1, KYNU, SSH2, TOR1B, TRIM21, NDUFS2, DNAH17, NFAM1, RAP2C, GOLIM4, PDPK1, CCDC43, MRPS35, NLRP12, MXI1, CYCS, KY, CD48, ESD, RNF167, PSMC2, BORCS7, IL24, APH1B, PARP9, MARCO, UBR4, GTF2E2, LZIC, IDH1, TIGAR, CMKLR1, PTGDR2, TAFA2, EP300, ARL8B, ZNF304, ACAT1, SAMSN1, OAS2, VIPR1, CLTA, TMED7, CD300E, HLA-DPB1, KIF15, SCRIB, RACGAP1, SLC35A5, BRCA2, VIPAS39, FRMD3, C11orf21, EZH1, UFC1, APOL1, QSOX2, IFIT2, PGM5, NDUFA13, RBM28, ZNF440, URB1, MSR1, NPIPB3, STRN4, TESPA1, PCGF5, GNPAT, SNX14, ARID3B, NASP, RAB28, ZNF367, FOXO3, WIPF1, UBE2E3, APOL2, CYBB, NBPF15, CTSS, UBXN7, GATAD2B, THBD, GEMIN4, PDPR, MARCHF1, TMPO, PARP15, SREBF1, ARHGAP30, POM121C, RPL12, GBP4, GMDS, ATAD2, FDPS, USP33, MYO1F, THEM4, OXR1, IFI6, DENND5A, PNRC2, PIK3R3, PPM1M, WDR41, MX1, HERC6, ATP5PB, NPIPA1, RAP2A, IGFBP7, TECPR2, FUOM, TG, XYLT1, GDI2, KBTBD4, GTF2IRD2, USO1, CEACAM3, XK, AZIN1, DHCR24, CCRL2, IP6K1, ITPKB, TAB2, CSGALNACT1, TENM1, SLC4A8, PACS1, RIPK2, COQ7, DDX19A, NUDT4, TDP2, FCHO1, TAMM41, SPTLC1, SSNA1, CREB5, KIF11, HPS3, HAVCR2, CEBPZ, SUPT3H, FGGY, CEBPG, LENG8, ABCC1, INF2, SUMO2, LUZP1, POLQ, INTS1, MTMR11, RNF38, P3H1, GABBR1, CYP1B1, LY86, EPS15, BTBD3, TIGD3, FAM120B, TOMM20, TNRC6B, VCF1, TRMU, HACD3, ACCS, IDS, RAB30, SDHA, APH1A, ADORA3, EMC3, HGF, SHOC1, STIMATE, AGA, MFAP1, AGER, NDUFA8, ADGRG3, EBP, UBE2E1, HSD17B4, SVIL, MGRN1, MYO6, C5orf15, ACP5, DNA2, BLOC1S1, CYTH4, NCOA1, ZW10, DDOST, WWC3, EDEM2, CXXC5, HNRNPLL, ZC3H12D, IK, POLH, RALGPS1, USP49, RAB20, EIF4A1, TTC9, FTO, TCTN1, ITGB1BP1, NBEAL2, CHEK1, NIPSNAP3A, SLC35A2, HDAC5, FUCA2, AFDN, CGGBP1, CAND1, P2RY14, SPCS2, MTHFD2, H2AC17, SETBP1, MAN2B1, NDUFV2, MCC, SKI, CRLS1, NEDD1, SMAP2, FOSL2, NOAZFP, RSL24D1, NBN, LMBRD2, WDFY1, WSB1, GPR65, AP1AR, NPC2, FUCA1, RAPGEF1, SEL1L3, COL19A1, IER3IP1, PKNOX1, DOP1B, EMC2, CD274, TMED5, AGO1, TBK1, NMT1, PPP2R5A, HAUS6, LPAR6, MBP, RSU1, SYT2, FANCA, DYNLL1, UBE2Z, SLC19A1, BCL2L11, TBC1D32, TFEB, PPL, RBBP8, CHD4, CAPNS2, DIABLO, HERC5, BTN3A1, MCMBP, ASB1, ARAP2, C5AR1, PLCE1, DIP2A, SLC7A11, VSTM1, RFX3, EPB41L3, DNAJB14, KLHL3, CSF3R, CXCR2, DBR1, SCML4, PRR14L, ASPHD2, SPPL2A, FIBP, MZT1, ZBTB14, DHRS9, NUP37, DNHD1, ULK1, ARHGEF1, PRRC2B, ARID1A, TMEM167B, PPIG, NMD3, CLEC12A, JAK2, GBP3, CA1, KMT2C, ME2, CD2AP, MRPL28, PHF14, TRIM69, PSMD14, H1-4, NRCAM, HDGF, GART, NQO2, ITGA4, ST3GAL4, TRAPPC9, ZNF275, ADAMTSL4, TXLNG, STEAP4, PDIA6, RNF114, ZUP1, CLEC4A, TRAPPC6B, NIBAN3, RECQL, BTK, UNG, TENT5A, GLRX5, NDRG1, SIDT1, DENND5B, SPECC1, HMGB2, UBE2Q1, FASTKD3, NCKAP1L, STAT1, CD86, RAB7A, CTSZ, STX11, FAM217B, CASS4, KDM5B, RPF1, RTP4, RRM1, STIL, PTPRK, PDK1, DMXL2, CACNB4, CEP68, KIF5B, TIMM17A, ATP5F1A, TTI2, PARP14, ZNF746, COPS4, GLB1, ARSG, WDR27, DOK3, PDZD2, KIAA0825, IMPDH1, DHX58, RPN2, TRRAP, IL16, SKIC3, STOM, CSNK1A1L, C2, SPG7, SMCO4, HLX, FCGBP, HNRNPF, DGKZ, MSH6, SMIM15, FCGR1A, RABGGTB, GNS, RIPK1, SELENOK, PHC2, FERRY3, ZZEF1, PLXNA3, MDN1, TAF4, MFSD8, MRPS18A, STAT2, TCF7, TOP2A, CCDC85C, COPS8, SSBP1, PCNA, OASL, CCPG1, XRRA1, ATP2A3, SCAP, F2RL2, ALPL, PLEKHM3, ACOT9, TRIM22, WASF2, SF3B2, CSNK1D, SCN3A, AKAP6, IL12RB1, DDX50, RHOU, SETD3, GRAMD1A, BCL7B, RARS1, DGAT2, SETD1B, TPM4, DUSP16, CES1, MGAT5, C3orf62, LAPTM5, ITPRIPL1, SRBD1, MR1, MS4A4A, RERE, H3C8, PHF12, DPYD, IDO1, UQCRQ, ZNF107, ERP27, RNF6, ARHGEF40, MAPKBP1, POLR2A, SLC35E2B, ALDH1A1, MYOF, DENND1B, FBXO28, ANXA4, PDE4D, HIVEP2, IPO7, PGD, TMC8, ZMIZ2, PTPN22, FGD3, ANGPT1, UCK2, RANBP6, ADAM28, GGTA1, ARHGAP18, XRN1, PSMD1, C9orf72, ARF6, XPO6, UNC13D, CLN6, ZNF669, P2RY13, GPSM3, DGKA, MCM4, FLVCR2, EPS15L1, SLC25A29, POU2AF1, OAS3, BCL6, IL10RA, UBA3, WDFY3, SRPRA, AKT2, ATP5MC3, GSKIP, AFG3L2, RNF24, CYSLTR1, RIGI, MIDEAS, PRPF8, PPP1R13B, FICD, CDK9, C9orf78, NEB, KIAA0319, TXNDC5, ETV7, AFF3, GTF2I, CCNC, OBSCN, MCM6, WNK1, GSAP, CHI3L1, ELMOD2, TET2, SPTAN1, SNRPG, CCT7, ABTB1, NCAPG2, FAM193A, FBXO7, NARS1, USP1, BCAT1, PRRC2A, AMZ2, CA4, MILR1, SDHD, TRAPPC4, JTB, ABCB4, SKA2, PPCS, TCP1, MAP3K14, ID3, LCORL, PSTPIP2, ITGA5, FAM168A, SLC25A46, C16orf54, AKR1C3, MMADHC, ZNF550, GAPT, SMU1, FANCI, RPS6KA5, KIAA0232, NCAPG, LRRC8D, CLC, SLC30A1, RPS27A, PCDH12, RAP1B, PDLIM7, MYO1D, SCPEP1, SETMAR, GLUD1, CSRP1, DIPK2A, VPS50, GAB2, ZBTB18, LANCL3, ZNF277, ATP6V1G1, CTSL, TMCC1, ATP5F1C, CARMIL2, FGD4, UQCR11, ACSL3, GGCT, FSD1L, C3orf52, SMARCA2, ZDHHC2, SNAP23, IFIT1, PLB1, SNX12, SEC14L1, GLS, HNMT, VTI1B, HLA-DPA1, TFDP2, ULK2, VRK2, SLC7A7, KIF23, MRPL51, TMED1, NPIPB13, SLFN11, HLA-DRA, RSAD1, MLLT11, CELF2, TSNAX, USP18, TFEC, RREB1, NAT1, CABIN1, NDEL1, SCFD1, PEX16, CLDN20, ATF6B, IFIH1, HACD4, POU2F1, DDX52, MAP3K3, TANC2, SGPP1, PLEKHG3, SF1, ARL6IP6, CLSPN, CLEC12B, MED16, LGALS3, USP3, ACSL5, BAG4, TMOD2, SLC25A12, TNFSF14, PPM1B, SPEN, ABCG2, SLC2A14, TSC22D4, SP140, CASP7, SCOC, FOXP1, HYOU1, ZNF831, ZNF644, ZNF185, SLC35E3, SBNO2, ERC1, HLA-DMA, DNASE2, RPS6KC1, IL1R2, FRRS1, NIBAN1, ACOX1, FUT4, REEP3, TBC1D10A, GLT1D1, TMEM184B, MBOAT7, WLS, MPI, CCT8, TNFSF13, SULF2, AGO2, C2orf68, SNX5, MARF1, PGAP1, FAM20A, TMEM45B, MFSD1, DERL1, TP53INP2, PLAUR, BACH2, IFITM1, HAL, UBA2, WDTC1, H2AC8, SLC35A3, PLCG2, PRKDC, PNP, FRAT1, MAP3K12, USP35, SETD5, MAP2K3, RNF146, TAPBP, LDLRAP1, ETFDH, EIF3G, E2F1, PSMB9, SWT1, RC3H1, PTOV1, MSL1, NHSL2, UNC93B1, SIRPA, COMMD3, SERPINB8, KCTD18, ASPH, GNB4, DCHS1, CMTR1, CPA3, TMEM183A, CYBC1, AMDHD2, FBXL20, PRELID1, PPA1, FAM153A, SHOC2, TBC1D8, ZNF646, PKD1, PARP10, PVR, PANK3, STX3, ZNF622, NBPF9, TNFAIP6, BMPR2, SCP2, RBM14, SCARB2, UFL1, MS4A7, APOL6, GOLGA5, HDX, CCNB1, RAB44, COPZ1, NUMB, CCNG1, TLE3, GBP1, ZBTB48, IKZF5, PSMB10, TPT1, TARS2, LIPA, HRH4, FKBP5, PITPNA, RIPOR2, BLOC1S5, PYCARD, RGS19, BCR, CBL, UBASH3A, PRR5L, SRCAP, ABHD10, FCRL1, PPM1F, DAPP1, GIMAP7, TMEM254, RNF44, OTUD7A, FIG4, DHX34, TRIM38, CCR7, LIX1, ACER3, AGFG2, PHF10, ACSF2, TSPAN5, CYB5R1, KRTCAP2, SLC20A1, PTCH1, GDF11, APBB1, WARS1, ARL17A, MEF2D, PI4K2B, TMEM205, TPMT, TM9SF3, SYT11, DTNB, IDH2, PIK3R5, MYO9B, TIGD1, NOL6, LRRC40, CLP1, ENTPD1, BATF, TBCE, TAP1, CD5, UGP2, FOXO1, UBR1, MEFV, SAR1A, MIDN, PGGT1B, TMCO1, C1orf216, MGAM, TRIM8, PFDN5, TMEM273, CORO1A, GTF3C3, PLEKHM1, BCKDHA, EEIG2, C1orf56, CRYBG3, KDM6B, CLEC17A, TIMELESS, TMX3, DPEP2, RAC1, FAR1, APBB1IP, RHBDD1, PROK2, BLCAP, AHNAK, ZNF862, PLEKHG1, CPNE8, PKD2, ANP32E, HLA-DMB, LAP3, LFNG, TYMP, TAF10, TRABD2A, BET1L, PECAM1, VAMP3, TMEM219, MAPKAP1, CBR1, ZBTB20, LMAN2, VMA22, RAPGEF2, CERKL, UBA6, RTL5, NOPCHAP1, BIRC3, ZNF24, USB1, MED15, COMMD9, CFAP44, TNFSF10, VCPIP1, MLKL, XPNPEP3, MDH1, GABARAP, DNTTIP1, IKBKB, INTS3, TRAFD1, FMNL1, C2CD2, IFI44L, TRAPPC12, PRDX1, DOCK5, CCDC82, FOXJ2, DPYSL2, STMN3, RARA, PRDX5, PPAT, MSN, DDX60L, CEACAM1, SAAL1, SCLY, POLM, SAT1, KMT2D, EAF1, ACO1, PGLS, FNIP1, BTBD1, RAP1GAP2, TMEM50B, LMTK1, SIAH1, SNRNP70, CXCR1, TMEM272, NPIPB5, TMEM109, SH3BP2, CALHM6, HIVEP1, BLVRA, LY9, GYPB, MBD2, LTBP3, RASGRP4, H3C3, RASSF5, PANK2, TARS1, GNG7, GGA3, ABT1, ZNF395, ALG5, TRIM52, MTMR6, MAPK13, TMSB10, DEK, CD69, P4HA1, GIGYF1, FASTK, ATG2A, TTLL4, CLSTN1, TTC28, SNW1, XAF1, ASXL1, NLRP1, ERN1, GTPBP4, CDK5, DAZAP1, SIPA1

Column: 41598_2019_44924_MOESM2_ESM.xlsx-Protected_I3_D09-ENSEMBL_ID; 41598_2019_44924_MOESM2_ESM.xlsx-Protected_I3_D09-GeneSymbol
Caption: baseline gene expression values were unavailable and were imputed in a gender-specific manner (Fig. S**1**)  Supplementary Dataset 1
Genes (67): ERN1, MYD88, ANKRD52, SRRM2, VMA12, FCN1, MED12, SPARC, CCDC57, JTB, GTF2I, FUCA1, CLEC12A, SYNGR2, GAB2, PPP1R12B, H4C8, RAB5B, SRCAP, CYB561D1, SF1, BST2, KMT2D, FMNL1, PRRC2A, PDE5A, IDS, TOMM5, PPA1, PEX2, RTL5, EEIG1, CLC, CD68, CASP3, ATL2, PAK2, ZNF592, TLR10, FBXO28, TMEM63A, BRD4, HM13, MBP, GATAD2B, NBEAL2, MED15, ARHGEF18, ZNF544, DGKD, TMCO1, CHTF8, PPIG, CASC3, AKNA, IFITM2, TCEAL8, CDK2AP1, GCH1, RNF38, CLEC1B, KLF6, THYN1, MECP2, HFE, ARID1A, SKI
